Gene lists read by software from the paper's tables and supplementary files (Rummagene). Names were converted to human gene symbols, whatever the organism studied; row order is not kept.

Genes (90): ABCB1, ACE, ADAM17, ADAMTS5, AGTR1, AGTR2, ALB, ALOX5, ALOX5AP, APLNR, AURKA, AURKB, BCL2, BCL2L1, CAPN1, CASP1, CASP3, CASP7, CASP8, CASR, CCKAR, CCKBR, CDK9, CMA1, CNR1, CNR2, CPB2, CPT1A, CPT1B, CTSA, CTSB, CTSK, CTSL, CTSS, CYP26A1, DGAT1, ECE1, EDNRA, EDNRB, EPHX2, F10, F11, FKBP1A, FPR1, GCGR, GCK, GZMB, IGF1R, ITGA4, LDHA, LDHB, MAPK14, MCL1, MDM2, MIF, MKNK2, MME, MMP1, MMP2, MMP3, MMP7, MMP8, NOS2, NR1H2, NR1H3, NR1H4, NR3C1, NTSR1, P2RY12, PLAUR, PPARA, PPARD, PPARG, PTGDR, PTGDR2, PTGER1, PTGER4, PTGES, PTGES2, PTGIR, PTPN1, PTPN11, PYGL, SIRT1, SIRT2, SLC10A2, TBXA2R, TBXAS1, TLR4, TYMS
Column: mmc3.xlsx-STP-Table_S2_Targets_of_Rhodamine_B

Genes (27): ALAS2, ATXN2, B3GAT1, B3GAT3, B3GNT2, B4GALT2, BAG3, BDNF, BTG2, CHPF, CHSY3, DRD5, EGR1, FSHR, FUS, GABRA1, HSD3B1, HSD3B2, HSPB8, HSPBAP1, LHCGR, SOD1, STAR, TCAP, UBB, VGF, XYLT1
Column: mmc3.xlsx-CTD-Table_S2_Targets_of_Rhodamine_B

Genes (10): ABCB1, ABCB5, ABCG2, ALB, FN1, GSN, KRT18, KRT8, PROM1, TSPO
Column: mmc3.xlsx-STITCH-Additioanl

Genes (36): ADAM10, ANPEP, APEX1, CAMKK2, CBX4, CDC25B, CDC25C, CSNK2A1, CTSD, DPP9, F13A1, FLT1, FPR1, GLRA1, GPR35, GSTP1, GUSB, KLF5, NFE2L2, NFKB1, NOX1, NPC1, NR1I2, PRCP, PSMA1, PSMB9, PSMC5, PTGER1, PTPN2, RAB9A, RORB, SLC2A1, SLC6A5, TDP1, TOP2A, TRIM24
Column: mmc3.xlsx-TargetPred_70-70-Unnamed_1

Genes (123): ABCD2, ACADM, ACE, ACE2, ADH1B, ADH5, AKT2, ALDH2, ANXA5, APOA2, ARSA, BACE1, BMP2, BRAF, BST1, C1S, CASP3, CASP7, CBR1, CCNA2, CCNT1, CDK6, CFB, CHEK1, CLPP, CMA1, CSK, CTSG, CYP21A2, DAPK1, DCK, DHFR, DPEP1, DPP4, EGFR, EPHA2, EPHB4, ERBB4, ESR1, FABP4, FABP5, FABP6, FABP7, FDPS, FGFR1, FNTA, FOLH1, GATM, GRB2, GSTM2, GSTO1, GSTP1, GSTT2, HCK, HMOX1, IL2, ISG20, JAK2, JAK3, KIF11, KIT, LCK, LCN2, MDM2, MIF, MMP12, MMP13, MMP16, MMP2, MMP3, MMP8, MMP9, NCKAP1, NOS2, NOS3, NQO1, NR1H2, NR1H3, NR1H4, NR1I2, NR1I3, NR3C1, NR3C2, OAT, PADI4, PAK5, PAK6, PDE3B, PDE4B, PDE4D, PDE5A, PDK2, PDPK1, PGF, PIMREG, PNMT, PPARA, PPARG, RARA, RARB, RARG, RORA, RXRA, RXRB, SERPINA1, SETD7, SGPL1, SHBG, SPAG1, SRC, STAT1, STS, SULT1E1, TEK, TGFB2, TGM3, THRB, TPH1, TYRP1, VDR, WAS, XIAP, ZAP70
Column: mmc3.xlsx-Pharmamapper-Additional

Genes (238): ABCB1, ABCD2, ABCG2, ACADM, ACE, ACE2, ADAM10, ADAM17, ADAMTS5, ADH1B, ADH5, AGTR1, AGTR2, AKT2, ALB, ALDH2, ALOX5, ALOX5AP, ANPEP, ANXA5, APEX1, APLNR, APOA2, AR, ARSA, AURKA, AURKB, BACE1, BCL2, BCL2L1, BMP2, BRAF, BST1, C1S, CAMKK2, CAPN1, CASP1, CASP3, CASP7, CASP8, CASR, CBR1, CBX4, CCKAR, CCKBR, CCNA2, CCNT1, CDC25B, CDC25C, CDK6, CDK9, CFB, CHEK1, CLPP, CMA1, CNR1, CNR2, CPB2, CPT1A, CPT1B, CSK, CSNK2A1, CTSA, CTSB, CTSD, CTSG, CTSK, CTSL, CTSS, CYP21A2, CYP26A1, DAPK1, DCK, DGAT1, DHFR, DPEP1, DPP4, DPP9, ECE1, EDNRA, EDNRB, EGFR, EPHA2, EPHB4, EPHX2, ERBB4, ESR1, F10, F11, F13A1, FABP4, FABP5, FABP6, FABP7, FDPS, FGFR1, FKBP1A, FLT1, FN1, FNTA, FOLH1, FPR1, GATM, GCGR, GCK, GLRA1, GPR35, GRB2, GSN, GSTM2, GSTO1, GSTP1, GSTT2, GUSB, GZMB, HCK, HMOX1, IGF1R, IL2, ISG20, ITGA4, JAK2, JAK3, KIF11, KIT, KLF5, KRT18, KRT8, LCK, LCN2, LDHA, LDHB, MAPK14, MCL1, MDM2, MIF, MKNK2, MME, MMP1, MMP12, MMP13, MMP16, MMP2, MMP3, MMP7, MMP8, MMP9, NCKAP1, NFE2L2, NFKB1, NOS2, NOS3, NOX1, NPC1, NQO1, NR1H2, NR1H3, NR1H4, NR1I2, NR1I3, NR3C1, NR3C2, NTSR1, OAT, P2RY12, PADI4, PAK5, PAK6, PDE3B, PDE4B, PDE4D, PDE5A, PDK2, PDPK1, PGF, PIMREG, PLAUR, PNMT, PPARA, PPARD, PPARG, PRCP, PROM1, PSMA1, PSMB9, PSMC5, PTGDR, PTGDR2, PTGER1, PTGER4, PTGES, PTGES2, PTGIR, PTPN1, PTPN11, PTPN2, PYGL, RAB9A, RARA, RARB, RARG, RORA, RORB, RXRA, RXRB, SCP2, SERPINA1, SETD7, SGPL1, SHBG, SIRT1, SIRT2, SLC10A2, SLC2A1, SLC6A5, SPAG1, SRC, STAT1, STS, SULT1E1, TBXA2R, TBXAS1, TDP1, TEK, TGFB2, TGM3, THRB, TLR4, TOP2A, TPH1, TRIM24, TSPO, TYMS, TYRP1, VDR, WAS, XIAP, ZAP70
Column: mmc3.xlsx-All-ABCB5; mmc3.xlsx-All_with_Duplicate-ABCB5

Genes (559): ACAP1, ACKR5, ACTG2, ADAM28, ADAM8, ADGRG1, ADRA2C, AGR2, AKR1B10, AKR1E2, ALAS2, ALDH1A3, ALDH3B2, ALOX5, ALPP, ANKRD18A, ANPEP, ANXA3, AP1M2, APBB2, APOBEC3B, APOE, AQP5, AQP9, ARHGAP4, ARHGEF28, ARL4C, ASS1, ATF5, ATF6, ATP2A2, ATP6V1B1, AURKA, AURKB, AUTS2, B4GALNT4, BAHCC1, BBOX1, BCAM, BCL11A, BCL2L1, BID, BIK, BIRC5, BMAL2, BMP7, BRCA1, BUB1, BUB1B, C22orf31, CA12, CA2, CADM3, CAPG, CARMIL3, CBLC, CCDC63, CCL20, CCNA1, CCNB2, CCND1, CCNE2, CCNF, CD24, CD47, CD9, CDC20, CDC25A, CDC25C, CDC45, CDH1, CDK1, CDK5, CDKN2A, CDKN3, CEBPA, CEBPG, CELSR1, CELSR2, CENPE, CENPF, CENPI, CFB, CFTR, CHAF1B, CHEK1, CHI3L1, CHML, CIRBP, CKS1B, CKS2, CLDN10, CLDN3, CLDN4, CLDN7, CLGN, CLIC3, CNKSR1, COL9A2, COPS9, CORO2A, COX5A, COX7B, CP, CRABP1, CRABP2, CRACR2A, CRIP1, CRIP2, CRISP3, CTSC, CXADR, CXCL1, CXCL3, CXCR4, CYBA, CYP2J2, CYP3A5, CYP4B1, DAP3, DDX39A, DDX3Y, DEFB1, DGAT1, DHCR24, DHFR, DNAH14, DNAI1, DNAJC15, DNAL1, DNMT1, DPP3, DSC2, DSG2, DSP, DUSP4, DYNLT2, EDN1, EFNA1, EGFL6, EHF, EHHADH, EIF1AY, ELF3, ENDOG, ENO1, ENO2, ENPEP, EPCAM, EPHA1, ERBB3, ESPL1, ETV5, EVPL, EXO1, EYA2, EZH2, FAAH, FABP6, FAM20C, FANCA, FCER1A, FEN1, FGFR3, FNDC1, FNTA, FOLR1, FOXA2, FOXJ1, FRK, GABRP, GALE, GALK1, GALNT6, GCC1, GFUS, GGH, GINS2, GLDC, GMDS, GMIP, GPATCH2, GPM6B, GPR19, GPSM2, GRAPL, GSN, H2AC8, H2BC12L, H2BC17, H2BC9, HACD1, HBD, HBM, HBQ1, HBZ, HK2, HMGA1, HMGB3, HMMR, HOMER2, HOOK1, HOXB2, HOXB6, HOXB7, HTRA3, ICA1, ID3, IDH2, IFI27, IGF2BP3, IGFN1, IL18, IL1R2, IL1RAP, IL1RN, IL27RA, IL32, IL3RA, INA, INHBB, INTS10, IRAK1, IRF6, ISG15, ITGB4, ITPR3, JPT1, JUP, KCNK15, KCNN4, KCTD1, KDM5D, KIF11, KIF15, KIF20A, KIF23, KIF4A, KLF5, KLK11, KLK6, KLK7, KLK8, KPNA2, KRT14, KRT15, KRT18, KRT19, KRT40, KRT5, KRT7, KRT8, L1CAM, LAMB3, LAMC2, LAMP3, LCN2, LDHA, LHX1, LIF, LILRA3, LLGL2, LMNB1, LRRD1, LRRN3, LRTM2, LSR, LTF, LY75, LYPD1, MACROD1, MAD2L1, MAGEA11, MAL, MAP7, MAPK13, MARK2, MCM2, MECOM, MESP1, METTL15, MFAP5, MGAT3, MICB, MKI67, MKRN3, MLXIPL, MMP1, MMP15, MMP7, MMP9, MPPED2, MPZL2, MRPL12, MSLN, MTHFD2, MTHFD2L, MUC1, MUC4, MYB, MYBL2, MYH11, MYL11, MYRF, NAT16, NCAPG, NDC80, NEK2, NFATC1, NLGN4X, NMU, NOL12, NPL, NPTXR, NQO1, NR2F1, NR2F6, NRGN, NRTN, NUDT1, NUP214, NUSAP1, OBSL1, OLFM4, OR10D3, OTUD1, OVOL2, PAQR4, PATE1, PAX8, PBK, PCDH1, PCDHGB6, PCK1, PCP4, PDE9A, PDZD2, PDZK1IP1, PERP, PFN1, PGAP6, PHLDA2, PHLDB2, PI3, PID1, PKLR, PKM, PKP3, PLAU, PLD4, PLEKHB1, PLPP2, PLPPR3, PLS1, PMAIP1, PNOC, POLQ, POU2F3, PPA1, PPM1E, PPM1H, PPP1CA, PPP1R3F, PPP4C, PRAME, PRC1, PRICKLE3, PRKCZ, PRKD2, PROM1, PRRG2, PRSS8, PRTN3, PSD4, PSMD14, PSMD4, PTGER3, PTGS1, PTH2R, PTK6, PTP4A3, PTPN3, PTPRF, PTTG1, PYGB, RAB17, RAB40AL, RAB40B, RAB6B, RACGAP1, RAD21L1, RAD51, RAD51AP1, RAD54L, RALA, RAPSN, RARA, RARRES2, RASAL2, RASGRP1, RBBP8, RCAN3, RECQL4, REXO1, RGS1, RGS12, RHBDL2, RIN3, RIPK4, RNASEH2A, RND2, RNF180, RPS24, RPS4Y1, RPS6KA1, RRM2, RTN1, RUVBL1, S100A1, S100A11, S100A14, S100A2, S100A4, S100A8, S100A9, S100P, SCG3, SCGB1D2, SCGB2A1, SCGB2A2, SCNN1A, SDC1, SDC3, SDF2L1, SELENBP1, SEMA3F, SERINC2, SERPINA1, SERPINB2, SERPINB5, SERPINB6, SFN, SFRP1, SH2D3A, SIX1, SLAMF8, SLC16A11, SLC27A2, SLC29A2, SLC2A1, SLC34A2, SLC37A1, SLC38A1, SLC44A4, SLC4A1, SLC4A4, SLC6A8, SLCO4A1, SLPI, SMARCB1, SMC4, SMPDL3B, SNTB1, SNX10, SNX8, SORD, SOX11, SOX17, SOX9, SPAG1, SPAG5, SPINT1, SPINT2, SPP1, SPTBN2, SSC5D, SST, ST14, ST3GAL3, ST6GALNAC2, STK26, STK32A, STRA6, STXBP2, SULT1C2, SYK, SYNGR2, SYT17, TACC3, TACSTD2, TAPBP, TBC1D8, TBX2, TCTN1, TEAD4, TEKT2, TFAP2A, TFAP2C, TGFA, TGM1, THEM6, TIGAR, TIMELESS, TJP3, TK1, TMEM132E, TMEM151B, TMEM178B, TMPRSS3, TMPRSS4, TMPRSS6, TMSB4Y, TNFAIP2, TNFAIP8, TNNC1, TNNT1, TOP2A, TPD52, TPI1, TPMT, TPX2, TRAF4, TREM2, TRIB1, TRIM29, TRIP13, TRPM2, TSPAN1, TSPAN12, TSPAN13, TSPAN15, TSPAN16, TTC36, TTK, TTLL9, TUBB4B, TUT1, TYMP, TYMS, UBE2C, UBE2S, UCP2, UGT8, UPP1, UROS, USP18, USP9Y, UTY, VAMP8, VDR, VEGFA, VNN1, WDR62, WFDC2, YME1L1, ZFY, ZNF165, ZNHIT2, ZWINT
Column: mmc4.xlsx-Before_Duplication_Removal-Unnamed_1

Genes (655): AASS, ABCA8, ABCC2, ABCC3, ABCG2, ABLIM1, ABLIM3, ACADL, ACOX2, ACRBP, ACSM3, ACTA2, ADAMTS1, ADAMTS16, ADAMTS5, ADGRL2, ADH1B, ADH5, ADIRF, ADORA3, ADPRM, ADRA2A, ADRB3, AEBP1, AFF1, AGFG2, AGRP, AK9, AKAP12, AKAP13, AKAP19, AKTIP, ALAD, ALDH1A1, ALDH1L1, ALDH6A1, AMBRA1, AMFR, AMHR2, ANG, ANGPTL2, ANK1, ANK2, ANP32D, ANXA6, APOD, APPBP2, AR, AREL1, ARG1, ARG2, ARHGAP6, ARHGEF28, ASPA, ASPH, ASPN, ATP13A4, ATP1A2, AZIN1, B3GALT2, BACH2, BAG2, BAMBI, BCL10, BCL2, BDH2, BHMT2, BLVRA, BMAL1, BST2, BTG1, C1R, C1S, C1orf21, C2CD2L, C4BPB, C7, CABP5, CACNA1E, CACNA1G, CACNA1H, CACUL1, CALCRL, CALD1, CAV1, CAV2, CAVIN2, CBR3, CCDC68, CCDC71L, CCL21, CCN5, CCNC, CCND2, CCNL1, CD22, CDH11, CDH3, CDIP1, CDK5R1, CDKN1A, CDKN1C, CDO1, CDON, CELF2, CFD, CFH, CGAS, CHGB, CHL1, CHM, CHN2, CHRM3, CHST7, CIITA, CIRBP, CITED2, CLDN3, CLDN5, CLEC12B, CLEC2B, CLIC2, CLSTN2, CLU, CMTM1, CNN1, COL15A1, COL16A1, COL6A3, COL8A1, COX7A1, CPAP, CPM, CPQ, CRYAA, CSRNP1, CST8, CSTA, CTDSPL, CTNNAL1, CTSF, CTSK, CTTN, CXCL5, CXCL8, CYB5R3, CYP11A1, CYP39A1, DACT1, DAPK1, DCLK1, DDR2, DDX17, DDX3X, DDX43, DHRS2, DIO3, DIP2A, DIRAS3, DKK2, DKK3, DLK1, DMD, DNAJC12, DOCK5, DPT, DPYD, DPYSL2, DPYSL3, DPYSL4, DRP2, DST, DUSP1, ECEL1, ECI2, ECM2, EDNRA, EFEMP1, EFS, EGR1, EGR2, EGR3, EHD2, EHD4, EIF1, ELOVL4, ELOVL7, EMCN, EMILIN1, EMP1, EMP3, ENG, ENPP1, EPB41L2, EPB41L3, EPHA3, EPHX1, EPHX2, EPS8, ERAP2, ESAM, EVC, EZH1, F10, F3, F8, FAM229A, FAXDC2, FBLN5, FBN1, FBXL20, FBXL7, FBXW7, FCAR, FCGRT, FCHSD1, FDXR, FEZ1, FGF2, FGF7, FGFR4, FHL1, FHL2, FILIP1L, FLT3LG, FMO1, FMOD, FMR1NB, FOS, FOSB, FOXL2, FOXN3, FOXO1, FOXO4, FRMD3, FRY, FRZB, FSCN1, FTHL17, FXYD1, FXYD6, FYCO1, FZD7, G0S2, GAB1, GADD45G, GAMT, GAS1, GAS2L1, GATA4, GATA6, GATM, GBP2, GFI1B, GHR, GJA1, GLI2, GLIPR1, GLT8D2, GNA14, GNAI1, GNB5, GNG11, GNS, GRB14, GREM2, GRK5, GSTA1, GSTA4, GSTM1, GSTM2, GSTM3, GSTM4, GSTM5, GSTT2, GUCY1A1, GYPC, H3C8, HAND2, HAS1, HBEGF, HEBP1, HEPH, HIC1, HLF, HMOX1, HNMT, HOXC6, HS3ST1, HS3ST3A1, HSD11B1, HSD17B6, HSPB2, HTR1E, HTRA1, ID1, ID3, IGF1, IGF2BP3, IGFBP1, IGFBP2, IGFBP4, IGFBP5, IGFBP6, ING2, INHA, INHBA, INSL3, IRS1, IRS2, IRX3, ISLR, ITGA2B, ITGB3, ITGB5, ITM2A, ITPR1, JAK2, JAM2, JCHAIN, JUN, JUNB, KCNAB1, KCND2, KCND3, KCNJ8, KCNK7, KIT, KLF2, KLF4, KLF9, KLHL3, KPNA5, KRAS, LAG3, LAMA1, LAMA2, LAMB2, LAMP5, LAPTM4B, LATS2, LCAT, LDB2, LGALS1, LGALSL, LHCGR, LHFPL6, LMOD1, LPAR4, LRP1, LRP3, LRRC17, LTBP1, LTBP2, LTBP3, LTBP4, LUM, LXN, LYVE1, MAF, MAG, MAGED2, MAGEL2, MAGI2, MAMLD1, MAN1A1, MAN1C1, MAOA, MAOB, MAP1B, MAP3K5, MAP3K7CL, MAP6, MAPK11, MAPRE3, MBNL2, MCF2, MED26, MEF2C, MEIS1, MEIS2, MEOX2, MEX3C, MGAT4A, MITF, MMD, MMP1, MMP19, MMP2, MPDZ, MSN, MTMR11, MYH11, MYL9, MYLK, MYNN, NAALADL1, NAP1L2, NAP1L3, NBEA, NCAM1, NDN, NDP, NDRG2, NEFH, NEFM, NFKBIB, NGF, NID1, NID2, NOVA1, NR1H4, NR2F1, NR3C2, NR4A2, NR5A1, NRAP, NRG2, NRGN, NRP1, NSG1, NT5E, NTF3, NUDT2, NUMA1, NUPR1, OAS3, OLFM1, OMD, OPTN, OSR2, P2RY12, PABPC1, PAFAH1B2, PAM, PAPSS2, PATJ, PBX3, PCDH9, PCGF3, PCOLCE, PCSK5, PCYOX1, PCYT1B, PDE2A, PDE4D, PDE5A, PDGFA, PDGFC, PDGFD, PDGFRA, PDGFRB, PDGFRL, PDK4, PDPN, PDS5B, PELI2, PENK, PF4, PF4V1, PGM5, PGR, PHACTR1, PHTF2, PKD2, PKHD1L1, PLA2G1B, PLAAT3, PLAGL1, PLCL1, PLEKHA4, PLIN4, PLK2, PLP1, PLPP3, PLS3, PLSCR4, PLXDC1, PMP22, PNRC1, POLB, PPARG, PPP1R12B, PRELP, PRKAR2B, PRKCA, PRKD1, PROS1, PRRC2C, PSIP1, PTCH2, PTGER2, PTGFR, PTGIS, PTGS1, PTGS2, PTPN13, PTPN21, PTPRB, PTPRN2, RAB27B, RAB31, RAB3B, RAB8B, RABGAP1L, RAMP2, RAPGEF3, RAPGEF4, RARRES2, RASGEF1B, RBBP6, RBP1, RBPMS, RCAN2, RECK, RGN, RGS1, RGS2, RHOBTB1, RNASE4, RNF103, ROBO3, RPH3AL, RPRM, RPS6KA5, RYR2, SALL1, SAMD14, SAMSN1, SARAF, SCARB1, SCN7A, SELENOP, SERGEF, SERPINA5, SERPINE1, SERPINE2, SERPINF1, SERPING1, SESN1, SETMAR, SF1, SFRP1, SFRP4, SGCE, SGK1, SH3BP5, SKIL, SLC16A4, SLC18A2, SLC22A17, SLC22A3, SLC23A2, SLC24A1, SLC24A3, SLC25A17, SLC27A6, SLC4A3, SMARCA1, SMOX, SNAI2, SNCA, SNCAIP, SNTB1, SOCS2, SOX15, SOX4, SPARC, SPARCL1, SPOCK3, SPRR2B, SPTBN1, SPX, SRPX2, SSBP2, SSPN, ST13, ST3GAL4, STAR, STK38, STMN3, STRAP, STS, SVIL, SYNGR1, SYNPO, TAF8, TAGLN, TCEAL1, TCF21, TCF4, TCP11L2, TDRP, TEK, TFPI, TGFB1I1, TGFBR3, THBS1, THBS2, THRA, TIMP2, TK2, TMEM158, TMEM98, TMPRSS13, TNMD, TNS1, TOMM40L, TPM4, TPP2, TREML1, TRHDE, TRIB1, TRIM23, TRMT1, TRO, TRPC1, TSPAN5, TSPAN8, TSPYL2, TTN, TUBB1, TWIST1, TYRO3, TYW5, UBR4, UBXN8, UNC5C, UST, UTS2, VAMP5, VAT1, VCAM1, VGLL3, VIM, VIPR2, VLDLR, VWA1, VWF, WASF3, WFS1, WNT2B, WNT4, WNT5A, WNT5B, WT1, WWC1, ZBTB16, ZBTB24, ZEB2, ZFP37, ZFPM2, ZNF222, ZNF331, ZNF385D
Column: mmc4.xlsx-Before_Duplication_Removal-Unnamed_2

Genes (239): ABCB1, ABCB5, ABCD2, ABCG2, ACADM, ACE, ACE2, ADAM10, ADAM17, ADAMTS5, ADH1B, ADH5, AGTR1, AGTR2, AKT2, ALB, ALDH2, ALOX5, ALOX5AP, ANPEP, ANXA5, APEX1, APLNR, APOA2, AR, ARSA, AURKA, AURKB, BACE1, BCL2, BCL2L1, BMP2, BRAF, BST1, C1S, CAMKK2, CAPN1, CASP1, CASP3, CASP7, CASP8, CASR, CBR1, CBX4, CCKAR, CCKBR, CCNA2, CCNT1, CDC25B, CDC25C, CDK6, CDK9, CFB, CHEK1, CLPP, CMA1, CNR1, CNR2, CPB2, CPT1A, CPT1B, CSK, CSNK2A1, CTSA, CTSB, CTSD, CTSG, CTSK, CTSL, CTSS, CYP21A2, CYP26A1, DAPK1, DCK, DGAT1, DHFR, DPEP1, DPP4, DPP9, ECE1, EDNRA, EDNRB, EGFR, EPHA2, EPHB4, EPHX2, ERBB4, ESR1, F10, F11, F13A1, FABP4, FABP5, FABP6, FABP7, FDPS, FGFR1, FKBP1A, FLT1, FN1, FNTA, FOLH1, FPR1, GATM, GCGR, GCK, GLRA1, GPR35, GRB2, GSN, GSTM2, GSTO1, GSTP1, GSTT2, GUSB, GZMB, HCK, HMOX1, IGF1R, IL2, ISG20, ITGA4, JAK2, JAK3, KIF11, KIT, KLF5, KRT18, KRT8, LCK, LCN2, LDHA, LDHB, MAPK14, MCL1, MDM2, MIF, MKNK2, MME, MMP1, MMP12, MMP13, MMP16, MMP2, MMP3, MMP7, MMP8, MMP9, NCKAP1, NFE2L2, NFKB1, NOS2, NOS3, NOX1, NPC1, NQO1, NR1H2, NR1H3, NR1H4, NR1I2, NR1I3, NR3C1, NR3C2, NTSR1, OAT, P2RY12, PADI4, PAK5, PAK6, PDE3B, PDE4B, PDE4D, PDE5A, PDK2, PDPK1, PGF, PIMREG, PLAUR, PNMT, PPARA, PPARD, PPARG, PRCP, PROM1, PSMA1, PSMB9, PSMC5, PTGDR, PTGDR2, PTGER1, PTGER4, PTGES, PTGES2, PTGIR, PTPN1, PTPN11, PTPN2, PYGL, RAB9A, RARA, RARB, RARG, RORA, RORB, RXRA, RXRB, SCP2, SERPINA1, SETD7, SGPL1, SHBG, SIRT1, SIRT2, SLC10A2, SLC2A1, SLC6A5, SPAG1, SRC, STAT1, STS, SULT1E1, TBXA2R, TBXAS1, TDP1, TEK, TGFB2, TGM3, THRB, TLR4, TOP2A, TPH1, TRIM24, TSPO, TYMS, TYRP1, VDR, WAS, XIAP, ZAP70
Column: mmc4.xlsx-Before_Duplication_Removal-Unnamed_3; mmc4.xlsx-After_Duplication_Removal-Unnamed_2

Genes (1199): AASS, ABCA8, ABCC2, ABCC3, ABCG2, ABLIM1, ABLIM3, ACADL, ACAP1, ACKR5, ACOX2, ACRBP, ACSM3, ACTA2, ACTG2, ADAM28, ADAM8, ADAMTS1, ADAMTS16, ADAMTS5, ADGRG1, ADGRL2, ADH1B, ADH5, ADIRF, ADORA3, ADPRM, ADRA2A, ADRA2C, ADRB3, AEBP1, AFF1, AGFG2, AGR2, AGRP, AK9, AKAP12, AKAP13, AKAP19, AKR1B10, AKR1E2, AKTIP, ALAD, ALAS2, ALDH1A1, ALDH1A3, ALDH1L1, ALDH3B2, ALDH6A1, ALOX5, ALPP, AMBRA1, AMFR, AMHR2, ANG, ANGPTL2, ANK1, ANK2, ANKRD18A, ANP32D, ANPEP, ANXA3, ANXA6, AP1M2, APBB2, APOBEC3B, APOD, APOE, APPBP2, AQP5, AQP9, AR, AREL1, ARG1, ARG2, ARHGAP4, ARHGAP6, ARHGEF28, ARL4C, ASPA, ASPH, ASPN, ASS1, ATF5, ATF6, ATP13A4, ATP1A2, ATP2A2, ATP6V1B1, AURKA, AURKB, AUTS2, AZIN1, B3GALT2, B4GALNT4, BACH2, BAG2, BAHCC1, BAMBI, BBOX1, BCAM, BCL10, BCL11A, BCL2, BCL2L1, BDH2, BHMT2, BID, BIK, BIRC5, BLVRA, BMAL1, BMAL2, BMP7, BRCA1, BST2, BTG1, BUB1, BUB1B, C1R, C1S, C1orf21, C22orf31, C2CD2L, C4BPB, C7, CA12, CA2, CABP5, CACNA1E, CACNA1G, CACNA1H, CACUL1, CADM3, CALCRL, CALD1, CAPG, CARMIL3, CAV1, CAV2, CAVIN2, CBLC, CBR3, CCDC63, CCDC68, CCDC71L, CCL20, CCL21, CCN5, CCNA1, CCNB2, CCNC, CCND1, CCND2, CCNE2, CCNF, CCNL1, CD22, CD24, CD47, CD9, CDC20, CDC25A, CDC25C, CDC45, CDH1, CDH11, CDH3, CDIP1, CDK1, CDK5, CDK5R1, CDKN1A, CDKN1C, CDKN2A, CDKN3, CDO1, CDON, CEBPA, CEBPG, CELF2, CELSR1, CELSR2, CENPE, CENPF, CENPI, CFB, CFD, CFH, CFTR, CGAS, CHAF1B, CHEK1, CHGB, CHI3L1, CHL1, CHM, CHML, CHN2, CHRM3, CHST7, CIITA, CIRBP, CITED2, CKS1B, CKS2, CLDN10, CLDN3, CLDN4, CLDN5, CLDN7, CLEC12B, CLEC2B, CLGN, CLIC2, CLIC3, CLSTN2, CLU, CMTM1, CNKSR1, CNN1, COL15A1, COL16A1, COL6A3, COL8A1, COL9A2, COPS9, CORO2A, COX5A, COX7A1, COX7B, CP, CPAP, CPM, CPQ, CRABP1, CRABP2, CRACR2A, CRIP1, CRIP2, CRISP3, CRYAA, CSRNP1, CST8, CSTA, CTDSPL, CTNNAL1, CTSC, CTSF, CTSK, CTTN, CXADR, CXCL1, CXCL3, CXCL5, CXCL8, CXCR4, CYB5R3, CYBA, CYP11A1, CYP2J2, CYP39A1, CYP3A5, CYP4B1, DACT1, DAP3, DAPK1, DCLK1, DDR2, DDX17, DDX39A, DDX3X, DDX3Y, DDX43, DEFB1, DGAT1, DHCR24, DHFR, DHRS2, DIO3, DIP2A, DIRAS3, DKK2, DKK3, DLK1, DMD, DNAH14, DNAI1, DNAJC12, DNAJC15, DNAL1, DNMT1, DOCK5, DPP3, DPT, DPYD, DPYSL2, DPYSL3, DPYSL4, DRP2, DSC2, DSG2, DSP, DST, DUSP1, DUSP4, DYNLT2, ECEL1, ECI2, ECM2, EDN1, EDNRA, EFEMP1, EFNA1, EFS, EGFL6, EGR1, EGR2, EGR3, EHD2, EHD4, EHF, EHHADH, EIF1, EIF1AY, ELF3, ELOVL4, ELOVL7, EMCN, EMILIN1, EMP1, EMP3, ENDOG, ENG, ENO1, ENO2, ENPEP, ENPP1, EPB41L2, EPB41L3, EPCAM, EPHA1, EPHA3, EPHX1, EPHX2, EPS8, ERAP2, ERBB3, ESAM, ESPL1, ETV5, EVC, EVPL, EXO1, EYA2, EZH1, EZH2, F10, F3, F8, FAAH, FABP6, FAM20C, FAM229A, FANCA, FAXDC2, FBLN5, FBN1, FBXL20, FBXL7, FBXW7, FCAR, FCER1A, FCGRT, FCHSD1, FDXR, FEN1, FEZ1, FGF2, FGF7, FGFR3, FGFR4, FHL1, FHL2, FILIP1L, FLT3LG, FMO1, FMOD, FMR1NB, FNDC1, FNTA, FOLR1, FOS, FOSB, FOXA2, FOXJ1, FOXL2, FOXN3, FOXO1, FOXO4, FRK, FRMD3, FRY, FRZB, FSCN1, FTHL17, FXYD1, FXYD6, FYCO1, FZD7, G0S2, GAB1, GABRP, GADD45G, GALE, GALK1, GALNT6, GAMT, GAS1, GAS2L1, GATA4, GATA6, GATM, GBP2, GCC1, GFI1B, GFUS, GGH, GHR, GINS2, GJA1, GLDC, GLI2, GLIPR1, GLT8D2, GMDS, GMIP, GNA14, GNAI1, GNB5, GNG11, GNS, GPATCH2, GPM6B, GPR19, GPSM2, GRAPL, GRB14, GREM2, GRK5, GSN, GSTA1, GSTA4, GSTM1, GSTM2, GSTM3, GSTM4, GSTM5, GSTT2, GUCY1A1, GYPC, H2AC8, H2BC12L, H2BC17, H2BC9, H3C8, HACD1, HAND2, HAS1, HBD, HBEGF, HBM, HBQ1, HBZ, HEBP1, HEPH, HIC1, HK2, HLF, HMGA1, HMGB3, HMMR, HMOX1, HNMT, HOMER2, HOOK1, HOXB2, HOXB6, HOXB7, HOXC6, HS3ST1, HS3ST3A1, HSD11B1, HSD17B6, HSPB2, HTR1E, HTRA1, HTRA3, ICA1, ID1, ID3, IDH2, IFI27, IGF1, IGF2BP3, IGFBP1, IGFBP2, IGFBP4, IGFBP5, IGFBP6, IGFN1, IL18, IL1R2, IL1RAP, IL1RN, IL27RA, IL32, IL3RA, INA, ING2, INHA, INHBA, INHBB, INSL3, INTS10, IRAK1, IRF6, IRS1, IRS2, IRX3, ISG15, ISLR, ITGA2B, ITGB3, ITGB4, ITGB5, ITM2A, ITPR1, ITPR3, JAK2, JAM2, JCHAIN, JPT1, JUN, JUNB, JUP, KCNAB1, KCND2, KCND3, KCNJ8, KCNK15, KCNK7, KCNN4, KCTD1, KDM5D, KIF11, KIF15, KIF20A, KIF23, KIF4A, KIT, KLF2, KLF4, KLF5, KLF9, KLHL3, KLK11, KLK6, KLK7, KLK8, KPNA2, KPNA5, KRAS, KRT14, KRT15, KRT18, KRT19, KRT40, KRT5, KRT7, KRT8, L1CAM, LAG3, LAMA1, LAMA2, LAMB2, LAMB3, LAMC2, LAMP3, LAMP5, LAPTM4B, LATS2, LCAT, LCN2, LDB2, LDHA, LGALS1, LGALSL, LHCGR, LHFPL6, LHX1, LIF, LILRA3, LLGL2, LMNB1, LMOD1, LPAR4, LRP1, LRP3, LRRC17, LRRD1, LRRN3, LRTM2, LSR, LTBP1, LTBP2, LTBP3, LTBP4, LTF, LUM, LXN, LY75, LYPD1, LYVE1, MACROD1, MAD2L1, MAF, MAG, MAGEA11, MAGED2, MAGEL2, MAGI2, MAL, MAMLD1, MAN1A1, MAN1C1, MAOA, MAOB, MAP1B, MAP3K5, MAP3K7CL, MAP6, MAP7, MAPK11, MAPK13, MAPRE3, MARK2, MBNL2, MCF2, MCM2, MECOM, MED26, MEF2C, MEIS1, MEIS2, MEOX2, MESP1, METTL15, MEX3C, MFAP5, MGAT3, MGAT4A, MICB, MITF, MKI67, MKRN3, MLXIPL, MMD, MMP1, MMP15, MMP19, MMP2, MMP7, MMP9, MPDZ, MPPED2, MPZL2, MRPL12, MSLN, MSN, MTHFD2, MTHFD2L, MTMR11, MUC1, MUC4, MYB, MYBL2, MYH11, MYL11, MYL9, MYLK, MYNN, MYRF, NAALADL1, NAP1L2, NAP1L3, NAT16, NBEA, NCAM1, NCAPG, NDC80, NDN, NDP, NDRG2, NEFH, NEFM, NEK2, NFATC1, NFKBIB, NGF, NID1, NID2, NLGN4X, NMU, NOL12, NOVA1, NPL, NPTXR, NQO1, NR1H4, NR2F1, NR2F6, NR3C2, NR4A2, NR5A1, NRAP, NRG2, NRGN, NRP1, NRTN, NSG1, NT5E, NTF3, NUDT1, NUDT2, NUMA1, NUP214, NUPR1, NUSAP1, OAS3, OBSL1, OLFM1, OLFM4, OMD, OPTN, OR10D3, OSR2, OTUD1, OVOL2, P2RY12, PABPC1, PAFAH1B2, PAM, PAPSS2, PAQR4, PATE1, PATJ, PAX8, PBK, PBX3, PCDH1, PCDH9, PCDHGB6, PCGF3, PCK1, PCOLCE, PCP4, PCSK5, PCYOX1, PCYT1B, PDE2A, PDE4D, PDE5A, PDE9A, PDGFA, PDGFC, PDGFD, PDGFRA, PDGFRB, PDGFRL, PDK4, PDPN, PDS5B, PDZD2, PDZK1IP1, PELI2, PENK, PERP, PF4, PF4V1, PFN1, PGAP6, PGM5, PGR, PHACTR1, PHLDA2, PHLDB2, PHTF2, PI3, PID1, PKD2, PKHD1L1, PKLR, PKM, PKP3, PLA2G1B, PLAAT3, PLAGL1, PLAU, PLCL1, PLD4, PLEKHA4, PLEKHB1, PLIN4, PLK2, PLP1, PLPP2, PLPP3, PLPPR3, PLS1, PLS3, PLSCR4, PLXDC1, PMAIP1, PMP22, PNOC, PNRC1, POLB, POLQ, POU2F3, PPA1, PPARG, PPM1E, PPM1H, PPP1CA, PPP1R12B, PPP1R3F, PPP4C, PRAME, PRC1, PRELP, PRICKLE3, PRKAR2B, PRKCA, PRKCZ, PRKD1, PRKD2, PROM1, PROS1, PRRC2C, PRRG2, PRSS8, PRTN3, PSD4, PSIP1, PSMD14, PSMD4, PTCH2, PTGER2, PTGER3, PTGFR, PTGIS, PTGS1, PTGS2, PTH2R, PTK6, PTP4A3, PTPN13, PTPN21, PTPN3, PTPRB, PTPRF, PTPRN2, PTTG1, PYGB, RAB17, RAB27B, RAB31, RAB3B, RAB40AL, RAB40B, RAB6B, RAB8B, RABGAP1L, RACGAP1, RAD21L1, RAD51, RAD51AP1, RAD54L, RALA, RAMP2, RAPGEF3, RAPGEF4, RAPSN, RARA, RARRES2, RASAL2, RASGEF1B, RASGRP1, RBBP6, RBBP8, RBP1, RBPMS, RCAN2, RCAN3, RECK, RECQL4, REXO1, RGN, RGS1, RGS12, RGS2, RHBDL2, RHOBTB1, RIN3, RIPK4, RNASE4, RNASEH2A, RND2, RNF103, RNF180, ROBO3, RPH3AL, RPRM, RPS24, RPS4Y1, RPS6KA1, RPS6KA5, RRM2, RTN1, RUVBL1, RYR2, S100A1, S100A11, S100A14, S100A2, S100A4, S100A8, S100A9, S100P, SALL1, SAMD14, SAMSN1, SARAF, SCARB1, SCG3, SCGB1D2, SCGB2A1, SCGB2A2, SCN7A, SCNN1A, SDC1, SDC3, SDF2L1, SELENBP1, SELENOP, SEMA3F, SERGEF, SERINC2, SERPINA1, SERPINA5, SERPINB2, SERPINB5, SERPINB6, SERPINE1, SERPINE2, SERPINF1, SERPING1, SESN1, SETMAR, SF1, SFN, SFRP1, SFRP4, SGCE, SGK1, SH2D3A, SH3BP5, SIX1, SKIL, SLAMF8, SLC16A11, SLC16A4, SLC18A2, SLC22A17, SLC22A3, SLC23A2, SLC24A1, SLC24A3, SLC25A17, SLC27A2, SLC27A6, SLC29A2, SLC2A1, SLC34A2, SLC37A1, SLC38A1, SLC44A4, SLC4A1, SLC4A3, SLC4A4, SLC6A8, SLCO4A1, SLPI, SMARCA1, SMARCB1, SMC4, SMOX, SMPDL3B, SNAI2, SNCA, SNCAIP, SNTB1, SNX10, SNX8, SOCS2, SORD, SOX11, SOX15, SOX17, SOX4, SOX9, SPAG1, SPAG5, SPARC, SPARCL1, SPINT1, SPINT2, SPOCK3, SPP1, SPRR2B, SPTBN1, SPTBN2, SPX, SRPX2, SSBP2, SSC5D, SSPN, SST, ST13, ST14, ST3GAL3, ST3GAL4, ST6GALNAC2, STAR, STK26, STK32A, STK38, STMN3, STRA6, STRAP, STS, STXBP2, SULT1C2, SVIL, SYK, SYNGR1, SYNGR2, SYNPO, SYT17, TACC3, TACSTD2, TAF8, TAGLN, TAPBP, TBC1D8, TBX2, TCEAL1, TCF21, TCF4, TCP11L2, TCTN1, TDRP, TEAD4, TEK, TEKT2, TFAP2A, TFAP2C, TFPI, TGFA, TGFB1I1, TGFBR3, TGM1, THBS1, THBS2, THEM6, THRA, TIGAR, TIMELESS, TIMP2, TJP3, TK1, TK2, TMEM132E, TMEM151B, TMEM158, TMEM178B, TMEM98, TMPRSS13, TMPRSS3, TMPRSS4, TMPRSS6, TMSB4Y, TNFAIP2, TNFAIP8, TNMD, TNNC1, TNNT1, TNS1, TOMM40L, TOP2A, TPD52, TPI1, TPM4, TPMT, TPP2, TPX2, TRAF4, TREM2, TREML1, TRHDE, TRIB1, TRIM23, TRIM29, TRIP13, TRMT1, TRO, TRPC1, TRPM2, TSPAN1, TSPAN12, TSPAN13, TSPAN15, TSPAN16, TSPAN5, TSPAN8, TSPYL2, TTC36, TTK, TTLL9, TTN, TUBB1, TUBB4B, TUT1, TWIST1, TYMP, TYMS, TYRO3, TYW5, UBE2C, UBE2S, UBR4, UBXN8, UCP2, UGT8, UNC5C, UPP1, UROS, USP18, USP9Y, UST, UTS2, UTY, VAMP5, VAMP8, VAT1, VCAM1, VDR, VEGFA, VGLL3, VIM, VIPR2, VLDLR, VNN1, VWA1, VWF, WASF3, WDR62, WFDC2, WFS1, WNT2B, WNT4, WNT5A, WNT5B, WT1, WWC1, YME1L1, ZBTB16, ZBTB24, ZEB2, ZFP37, ZFPM2, ZFY, ZNF165, ZNF222, ZNF331, ZNF385D, ZNHIT2, ZWINT
Column: mmc4.xlsx-After_Duplication_Removal-Unnamed_1

Genes (26): ABCG2, ALOX5, AR, AURKA, BCL2, BCL2L1, CDC25C, DAPK1, EDNRA, GSN, JAK2, KIT, KRT18, KRT8, LDHA, MMP1, MMP2, MMP7, MMP9, NQO1, PPARG, PROM1, RARA, SLC2A1, TOP2A, TYMS
Column: mmc4.xlsx-After_Duplication_Removal-Unnamed_3

Paper: PMC13508649 (part 2 of 2)
